Paper: PMC6374473
Source: Rummagene, which extracts columns of genes from supplementary tables. Genes are given as human symbols even where the study used another organism, and not in the table's order.

Column: 41598_2018_Article_38127.nxml--Antibody
Caption: Metal-labeled antibodies used in this work, including manufacturer and staining-concentrations, are listed in Table **2**  Antibodies used for mass cytometry stainingCD81CD169CD32HLA-ABCPD-L1CD304CD38CD54CD82CD86CD88CD14CD163CD204CD206CD64CD68CD71CD87HLA-DRCD119CD11bCD120bCD123CD13CD155CD16CD166CD197CD209CD282CD36CD40CXCR4PD-L2SLAMF7
Genes (31): CD38 SIGLEC1 ALCAM IFNGR1 CD81 CXCR4 CD14 TNFRSF1B CD163 CD68 PDCD1LG2 ICAM1 CD86 TFRC CCR7 NRP1 ANPEP IL3RA PVR CD274 CD40 CD82 C5AR1 TLR2 FCGR1A CD209 PLAUR MSR1 MRC1 CD36 SLAMF7
